Paper: PMC13741726
Source: Rummagene, which extracts columns of genes from supplementary tables. Genes are given as human symbols even where the study used another organism, and not in the table's order.

Column: v1.xml-Table_3-Gene_symbol
Genes (19): FTO, SPNS2, USP50, TAFA1, TBX15, GPM6A, PRDM15, SLC43A2, RAB35, VPS53, PARD3B, RELN, GUCA1B, IFNA14, UST, GALNTL6, TRDN, FARP1, ZSWIM5

Column: v1.xml-Table_4-Gene_symbol
Genes (15): GNAS, ADD3, DOCK8, DIDO1, RWDD4, BCAS3, FBXL7, THOC1, DPYD, PTPRN2, VPS13B, HCN1, PTPRD, FAM171A1, CSMD1
